Paper: PMC4385963
Source: Rummagene, which extracts columns of genes from supplementary tables. Genes are given as human symbols even where the study used another organism, and not in the table's order.

Column: bjc201581x3.xlsx-Inflammation-Unnamed_0
Caption: Click here for additional data file
Genes (189): MEF2B, PLCB1, RAF1, LIMK1, HLA-DRA, HMGN1, FXYD2, FOS, MEF2A, C1QB, CCR2, C3, CCR4, DDIT3, C5, CCL8, GRB2, PLA2G4A, MAFF, MASP2, IL4, IL3, IL6R, C8B, MAPKAPK5, NOS2, BCL6, C7, IL1R1, CDC42, C2, CCL7, MYD88, CXCL3, CFB, STAT1, HSPB1, IL15, IL1RN, IL23A, IFNA1, IFNB1, IL22, CCL16, CD40, CCL22, CD55, CCL23, IL7, PGK1, ATF2, LY96, C6, TLR6, CXCL10, IL18, ROCK2, PRKCB, MAFK, CXCL1, MEF2C, IL10RB, IL9, TGFB2, CCL17, IL1B, CCL19, CREB1, CSF1, LTB, IL1RAP, IL6, GNAQ, PIK3C2G, CCL11, TLR3, CCR3, CXCR4, GUSB, TNFSF14, C1QA, MAPKAPK2, CCR1, CD4, IFNG, MAP2K6, MEF2D, CCL24, IL12B, CXCL2, CEBPB, MAP3K7, IL11, MAP2K1, RAC1, TGFB3, MAPK1, NR3C1, RIPK2, C8A, ITGB2, GNAS, MAP3K1, IL2, MKNK1, TLR1, RIPK1, IL12A, ELK1, IL10, MBL2, HDAC4, CRP, TLR2, KNG1, TRAF2, GNGT1, TGFBR1, HLA-DRB1, NFE2L2, C9, GAPDH, CCL4, CCL2, IL23R, CXCL8, TLR7, TGFB1, NFKB1, CXCL5, CXCR2, IL13, JUN, MYC, MAPK3, CLTC, TOLLIP, MAPK8, CSF2, MAPK14, C1R, TRADD, PRKCA, KEAP1, CFD, CFL1, RHOA, MAP3K9, IL5, C1S, FASLG, NOX1, MASP1, CCL13, MAX, HPRT1, RPS6KA5, PTK2, NFATC3, MAFG, CXCL6, LTA, IL22RA2, CCL5, HSPB2, IL1A, CXCL9, CCR7, HRAS, TLR4, PPP1R12B, MAP3K5, CCL3, C3AR1, RAPGEF2, GNB1, CCL21, CD40LG, IL18RAP, SHC1, TNF, C4A, TUBB, MAP2K4, MYL2, PDGFA, CSF3, DAXX, TLR5

Column: bjc201581x3.xlsx-Inflammation-Unnamed_2
Caption: Click here for additional data file
Genes (49): MBL2, RAPGEF2, MAPK3, PLA2G4A, CD55, CCL17, MAP3K9, CCR3, CXCL3, CFL1, CCL21, HLA-DRA, CCL19, MAP3K1, HMGN1, NOS2, IL12B, IL6, CEBPB, CCL23, CCL11, CXCL2, CCL22, CCL16, GNAS, SHC1, MAP2K1, MAP2K4, CCL8, CCL3, BCL6, IL1A, MAP2K6, CXCR1, IL12A, LTB, TNF, CCL24, CXCL5, IFNB1, CD40, PRKCA, LTA, PPP1R12B, MAPK8, MAP3K5, CCL13, CCR2, CXCL6
